Paper: PMC3565471
Gene lists read by software from the paper's tables and supplementary files (Rummagene). Names were converted to human gene symbols, whatever the organism studied; row order is not kept.

Column: v1.xml-Table_1-Gene
Genes (6): EIF2AK2, GAPDH, IFIT5, IFNB1, MX1, OASL

Column: v1.xml-Table_3-Unnamed_0
Genes (16): CCL19, CCL20, IFIT5, IFITM5, IRF1, IRF7, IRF8, LGALS12, MX1, NFKBIZ, OASL, TLR3, TNFSF10, TNFSF15, ZC3HAV1, ZNFX1

Column: v1.xml-Table_5-Unnamed_0
Genes (25): ACOD1, CCL19, CCL20, EPAS1, GDNF, IFIT5, IFITM5, IFNB1, IFNG, IL10, IRF1, IRF7, IRF8, LIPA, LSP1, MAFB, MX1, MYD88, OASL, THPO, TLR3, TLX1, ZAP70, ZC3HAV1, ZNFX1
